Paper: PMC11558245
Source: Rummagene, which extracts columns of genes from supplementary tables. Genes are given as human symbols even where the study used another organism, and not in the table's order.

Column: pyae045.nxml-Table_2-Nearest_gene_annotation
Genes (9): EED, DIS3L2, VDAC1, SORL1, ZNF69, DGCR6L, B3GALNT2, TIMP2, APC2
